Gene lists read by software from the paper's tables and supplementary files (Rummagene). Names were converted to human gene symbols, whatever the organism studied; row order is not kept.

Genes (239): ABAT ABCB5 ABCC3 ACOT8 ADAMTS6 ADPRM AFTPH AIMP2 ANAPC2 ANGPTL6 ANK2 ANKRD37 AP1AR ARFGAP3 ASPH ATF5 ATP6V1E1 ATRNL1 BANF1 BCAS2 BCCIP BID BLOC1S6 BORCS6 BUD31 C15orf40 C19orf73 C21orf140 C22orf39 C3orf18 C6orf52 CA4 CABP7 CACNA1B CACNA1F CARM1 CCDC152 CCK CCND1 CDK15 CEBPZ CENPT CERT1 CFAP126 CFAP46 CFL1 CHCHD5 CHMP4B CHMP4C CIB4 CIPC CMBL COL16A1 COL3A1 COL6A6 COPS8 COQ7 CORO1B COX20 CPED1 CPSF4L CSNK1A1 CTNNA1 CYB561D2 CYB5D1 CYFIP1 DBNL DGKB DIPK1B DNASE1 DOK4 DPH5 EFCAB10 EIF2A EIF2B3 EIF5A ELP5 EME1 ENOPH1 ENTPD3 EPOR ERMAP FAM219B FKBP4 FLNA FLNC GCHFR GCLC GGACT GLE1 GPR26 GTF3A HGS HIF1A HIF3A HLA-DPA1 HMOX2 HNRNPA3 HOXA10 HSD17B4 IAH1 IFT38 ISOC1 ITGB4 JAZF1 KANSL1L KAT2B KCP KDM4B KIF7 KRT10 KRTCAP3 LAMA1 LAMTOR5 LIPT2 LRRC20 LRTM3 MARCKSL1 MAST3 MAX MCEE MCM8 MEA1 MED31 MED8 METTL5 MIDEAS MIF4GD MIGA2 MIPOL1 MRM3 MRPL35 MSMP MTERF4 MTIF3 NAA20 NANOS1 NAPEPLD NDUFA1 NECTIN1 NIPA2 NOS2 NSA2 NTAN1 NTRK2 NUDC OSBPL3 OSBPL8 OTOG OTOGL PABPC4 PAPLN PCID2 PEX11A PGK1 PI4K2A PIGB PIGF PIK3C3 PKMYT1 PLB1 PLEKHM2 PLPP5 PNN POTEF PPARD PPIB PPP2CA PRDM2 PRDX1 PRICKLE1 PSMC3IP PTGER3 PYGM PYROXD1 RAB11B RAB7A RAF1 RAP1B RARRES1 RBM39 RFK RFPL1 RMDN1 RNF220 RP2 RPL12 RPL35A RPS2 RPS7 RYR1 SCAND1 SERPINH1 SH3BP4 SIPA1L2 SLC25A11 SLC25A5 SLC26A5 SLC2A4 SLC60A1 SMAGP SMARCA5 SNF8 SPTBN5 SPTSSA SRRM4 SRSF2 SRSF9 SSU72 STAU1 STRBP SVBP SWSAP1 TACC3 TBC1D9 TCEA1 TGFBR3 TMEM138 TMEM69 TMEM91 TOPORS TP53INP1 TRAPPC4 TSKU TXN2 UTY VAMP3 VCF1 WDR1 YPEL5 ZBTB44 ZC3H13 ZNF224 ZNF3 ZNF32 ZNF350 ZNF550 ZNF707 ZNHIT3
Column: aging-13-202971-s014.csv--Unnamed_1
Caption: target genes. Lnc-TICAM1-1 and lnc-PHLDB1-regulated the expression of KDM4B and TRAPPC4 with cis-interaction effect (**Supplementary Table 14**)

Genes (80): ADCYAP1R1 ANK2 ATF4 ATF5 ATP2A1 AXL BCL2L11 CASP7 CEBPZ CHMP4B DDRGK1 EIF2A EIF2AK1 EIF2AK3 ERN1 FOXM1 GCLC GPX1 GPX3 GPX4 GSR HMOX1 HMOX2 HOXA11 HOXD9 INSIG1 KDELR2 LHCGR MAP3K1 MAPK14 MAPK8 MCL1 MTA3 NCF1 NCF2 NFE2L1 NFE2L2 NFIX NFKB1 NOX1 NOX5 NOXA1 RER1 RTN4 RYR2 SEC61A1 SEC61A2 SEC61G SEC62 SERP1 SGTA SGTB SOD1 SOD2 SOD3 SOHLH1 SOX12 SOX17 SOX5 SP1 SPAM1 SPATA21 SPATS2 SPCS1 SPCS2 SPCS3 SRP14 SRP19 SRP54 SRP72 SRP9 SSR3 TAPT1 TRAM1 TRAM2 TXN2 TYRO3 UBAC2 XBP1 XDH
Column: aging-13-202971-s022.docx-0-Gene_symbol
Caption: major ER stress gene, were lnc-FAM198B-1, lnc-C4orf21-1, lnc-SPIN3-5, and lnc-AC006050.2.1-6 (Supplementary Tables 10, 11, **22**)

Genes (14): ATF4 ATF5 ATP2A1 BCL2L11 CASP7 CEBPZ EIF2A EIF2AK1 EIF2AK3 ERN1 MAPK8 MCL1 SERP1 XBP1
Column: aging-13-202971-s011.csv--Unnamed_1
Caption: a major ER stress gene, were lnc-FAM198B-1, lnc-C4orf21-1, lnc-SPIN3-5, and lnc-AC006050.2.1-6 (Supplementary Tables 10, **11**)

Genes (23): FOXM1 GCLC GPX1 GPX3 GPX4 GSR HMOX1 HMOX2 MAPK14 NCF1 NCF2 NFE2L1 NFIX NFKB1 NOX1 NOX5 NOXA1 SOD1 SOD2 SOD3 SP1 TXN2 XDH
Column: aging-13-202971-s012.csv--Unnamed_1
Caption: to NCF2 and NCF1C of oxidative stress, and SPCS1 and UBAC2 of protein transport (**Supplementary Tables 12**)

Genes (15): ADCYAP1R1 AXL HOXA11 HOXD9 LHCGR MAP3K1 MTA3 SOHLH1 SOX12 SOX17 SOX5 SPAM1 SPATA21 SPATS2 TYRO3
Column: aging-13-202971-s013.csv--Unnamed_1
Caption: lnc-C1QL3-1, and lnc-SLC36A1-5 (Table 7). It showed a moderate negative correlation with lnc-PPP1R3G-3, lnc-GGCT-1, XLOC_2028**13**

Genes (14): FOXM1 GCLC GPX4 GSR HMOX2 MAPK14 NCF2 NFKB1 NOXA1 SOD1 SOD2 SP1 TXN2 XDH
Column: aging-13-202971-s017.csv--Unnamed_1

Genes (1655): A1BG A4GALT ABAT ABCA8 ABCB5 ABCC10 ABCC12 ABCC3 ABCC5 ABCG4 ABHD1 ABHD15 ABHD17C ABRACL ACAA1 ACAD11 ACAD8 ACAN ACAP1 ACAT1 ACE ACLY ACOT13 ACOT8 ACOX1 ACOXL ACSL1 ACSM2A ACTB ACTL6B ACTN4 ACTR1A ACTR3C ACVRL1 ADAM33 ADAM8 ADAMTS3 ADAMTS5 ADAMTS6 ADAMTS9 ADCY5 ADCY6 ADCYAP1 ADD3 ADGB ADGRD1 ADGRF1 ADH1C ADIPOR1 ADIRF ADORA2B ADPRM AFDN AFF3 AFTPH AGBL5 AGO1 AGO4 AIFM3 AIMP2 AIPL1 AJAP1 AKAP7 AKAP8 AKT3 ALDH16A1 ALDH18A1 ALDH1A3 ALDH6A1 ALG1 ALG10B ALOX12 ALOX12B ALPK2 ALX3 AMD1 AMHR2 AMPD2 AMPH ANAPC10 ANAPC13 ANAPC2 ANAPC4 ANGPTL6 ANK2 ANKFY1 ANKRD37 ANKRD40 ANKRD55 ANO1 ANO3 ANXA1 ANXA7 AP1AR AP3S2 APOBEC3C AQP1 AR ARF1 ARF6 ARFGAP3 ARFGEF3 ARFIP1 ARG2 ARHGAP17 ARHGAP23 ARHGAP27 ARHGAP35 ARHGAP36 ARHGEF11 ARID5B ARL8B ARMCX1 ARNT ARSB ASB11 ASB14 ASH2L ASL ASNSD1 ASPH ASPHD2 ASRGL1 ASTE1 ATF5 ATG16L1 ATG7 ATP10A ATP10B ATP12A ATP2A2 ATP5F1A ATP5F1C ATP5PF ATP6V0A2 ATP6V1C2 ATP6V1E1 ATP9B ATRN ATRNL1 AVIL AZGP1 AZIN1 B3GALNT2 B3GAT2 BACC1 BACE1 BACH2 BAG1 BAHCC1 BANF1 BANK1 BAZ2B BBOF1 BCAS2 BCCIP BCL2L12 BCL7C BCR BEND4 BFSP1 BICC1 BID BLOC1S6 BMERB1 BMP4 BMPR1B BNC2 BNIP3 BOLL BORCS6 BORCS7 BPIFB1 BRD9 BRF2 BTBD2 BUD31 C10orf105 C15orf40 C19orf44 C19orf73 C1QL2 C1QTNF9B C1orf122 C1orf56 C21orf140 C22orf23 C22orf39 C3orf18 C5orf22 C5orf24 C6orf120 C6orf52 C9orf152 CA4 CABP7 CACNA1B CACNA1C CACNA1E CACNA1F CACNA2D2 CACNA2D3 CALD1 CALHM1 CALM1 CALML4 CALR CAMTA2 CAPN1 CAPN12 CARM1 CARNMT1 CARS2 CASC3 CASTOR2 CAVIN1 CBR3 CBX5 CBX7 CCDC142 CCDC152 CCDC171 CCDC3 CCDC6 CCDC73 CCDC77 CCDC78 CCDC81 CCDC88B CCDC92 CCHCR1 CCK CCND1 CCNH CCNK CD27 CD6 CD84 CD8B CDC123 CDH11 CDH19 CDH24 CDH26 CDK15 CDK4 CEBPZ CENATAC CENPF CENPN CENPO CENPP CENPT CEP120 CEP131 CEP170 CEP70 CEPT1 CERK CERT1 CETN2 CFAP126 CFAP46 CFAP61 CFAP90 CFL1 CGGBP1 CGN CHCHD5 CHD4 CHMP2A CHMP4B CHMP4C CHRD CHRNA4 CHST6 CIB4 CILP2 CIMIP2A CIPC CIT CIZ1 CLDN22 CLEC10A CLEC18B CLK2 CLN5 CLOCK CLPP CLSTN3 CLTC CLU CMBL CMPK1 CMPK2 CMTM6 CNDP2 CNGA3 CNOT1 CNOT2 CNTD1 CNTFR CNTN2 COL15A1 COL16A1 COL27A1 COL3A1 COL6A2 COL6A6 COL7A1 COPA COPG1 COPS8 COQ7 CORO1B COX16 COX20 COX7A2L COX7C CP CPED1 CPNE2 CPSF4L CRBN CREBL2 CREM CRIPT CRISP2 CRK CRMP1 CRYBG3 CRYZ CSAD CSMD1 CSMD3 CSNK1A1 CSRNP2 CTBP2 CTDNEP1 CTNNA1 CTNNA2 CTNNA3 CTNND1 CTPS2 CTSB CTU2 CUL4B CUL9 CX3CR1 CXCR1 CYB561D2 CYB5A CYB5D1 CYFIP1 CYP2B6 CYP4F11 CYP4F12 CYP4F3 CYS1 CYSLTR1 CYTH4 DAGLA DAP DARS2 DAZAP2 DBNL DCAF1 DCAF11 DCBLD1 DCLK1 DCTN5 DDC DDI2 DDIT4 DDTL DDX19B DDX3Y DDX5 DDX51 DECR1 DEDD DEK DENND1C DENND2D DENND5A DENR DGAT1 DGKB DGKH DGKI DHH DHRS4 DHX33 DHX36 DHX37 DIAPH3 DIO2 DIPK1B DIPK2A DMAC2 DNAH12 DNAH2 DNAH3 DNAH5 DNAJB7 DNASE1 DNM1 DOCK2 DOK4 DOK6 DOP1A DPH5 DPM1 DPP4 DPY30 DPYSL2 DRC1 DRP2 DSP DTX3L DUSP16 DYNLT3 DYSF E2F2 E2F5 ECHS1 ECI2 EEF2 EFCAB10 EHHADH EIF2A EIF2B3 EIF3A EIF3E EIF3I EIF4A2 EIF4ENIF1 EIF5A ELF2 ELFN2 ELOVL5 ELP5 EME1 EMG1 EML1 ENDOG ENGASE ENOPH1 ENPP5 ENTPD3 ENTREP2 EPB41L2 EPHB6 EPOR ERBB4 ERCC1 ERCC2 ERH ERI2 ERICH6 ERLEC1 ERMAP ERP29 ESPNL ESRRA ESYT3 ETFDH ETFRF1 EXOC4 EXOC8 EXOSC6 EXOSC9 EXPH5 EXTL3 EZR FAAH FADS2 FAF2 FAM107A FAM120AOS FAM151A FAM168B FAM219B FAM3B FAM91A1 FAN1 FANCI FAP FAT4 FAU FBN1 FBN3 FBXL3 FBXO15 FBXO31 FBXO43 FBXO45 FBXO7 FCHO2 FCMR FEM1A FEZF1 FGD5 FGD6 FHAD1 FKBP4 FLNA FLNC FLT1 FLT3 FMN2 FMR1 FN3KRP FNBP4 FNDC1 FOSL2 FOXA1 FOXL1 FOXP1 FOXP3 FRAS1 FREM2 FREM3 FRMD1 FRMD3 FRMPD2 FRMPD3 FRMPD4 FSTL4 FSTL5 FTCD FTL FUZ FYTTD1 FZD3 G3BP1 G3BP2 GABARAPL2 GABRB2 GADD45G GAL3ST4 GALNT11 GALNT18 GALNT6 GALNT7 GARIN5A GARIN5B GATAD2B GBA2 GCGR GCHFR GCLC GDE1 GDF11 GDF9 GDI2 GDPD5 GFM2 GFPT2 GGA1 GGACT GGCT GGCX GH2 GHITM GJB6 GJD3 GLE1 GLIPR1 GLMP GLRX2 GM2A GMFB GNA12 GNPDA1 GOLGA1 GOLGA6A GOLIM4 GOLM1 GOPC GOT1L1 GPHN GPN1 GPN3 GPR137 GPR26 GPR39 GPR62 GPX4 GRAMD2A GRAMD4 GRB2 GRHL2 GRIA4 GRK3 GRSF1 GSTCD GTF3A GTF3C6 GTSE1 GUCY2D GULP1 H1-2 H2AJ H3-3B HAS3 HAUS3 HAX1 HDAC10 HDHD2 HDHD5 HDLBP HEATR1 HEBP2 HEXIM1 HGS HIBADH HIF1A HIF1AN HIF3A HIP1 HIVEP2 HK1 HLA-B HLA-DPA1 HLA-DRB1 HLCS HMCN2 HMOX2 HNF1A HNRNPA2B1 HNRNPA3 HNRNPAB HNRNPF HNRNPK HOXA10 HOXA3 HOXD10 HPRT1 HSD17B4 HSPA8 HSPA9 HSPD1 HSPG2 HTR7 HYLS1 IAH1 ID4 IDH1 IDH3G IFNGR2 IFT38 IFT74 IGDCC3 IL17RB IL1RAP IL2RB IL33 ILF2 ILK IMMP1L IMPG2 INCA1 INHBC INPP5E INSIG1 INTS11 IQSEC1 IQSEC2 IRF9 IRS2 ISOC1 ITGA3 ITGA9 ITGAX ITGB4 ITGBL1 ITIH1 IVD IZUMO1 JAK1 JAKMIP1 JAM3 JAZF1 JMJD6 JPH2 JTB KANK3 KANSL1L KAT2B KAT5 KAT6A KATNB1 KBTBD4 KCNAB1 KCNC4 KCNH3 KCNN3 KCNT1 KCP KDM4B KHDRBS1 KIAA0232 KIAA0825 KIAA0930 KIAA1143 KIAA1958 KIF19 KIF26B KIF5A KIF7 KIRREL2 KLF12 KLF9 KLHDC10 KLHDC3 KLHDC4 KLK14 KPNB1 KRT10 KRT18 KRT77 KRTCAP3 KXD1 KY LAMA1 LAMB3 LAMC2 LAMP5 LAMTOR1 LAMTOR5 LANCL2 LAP3 LARP1 LAT2 LCMT2 LCT LDHD LGR6 LIPC LIPT2 LMAN2L LMNB2 LMTK2 LNP1 LNX1 LOXHD1 LPAR3 LPP LRP1 LRP2 LRP5 LRP6 LRPPRC LRRC15 LRRC20 LRRC37A LRRC4 LRRC75A LRTM3 LSM1 LSM5 LSMEM2 LTB4R LTB4R2 LURAP1L LYPD6B LYPLA1 LZIC M6PR MAGEA10 MAGED2 MAGI1 MAMDC4 MAN1B1 MAP2K1 MAP4K1 MAP4K5 MAPDA MAPK13 MAPK14 MARCKSL1 MASP1 MAST3 MATN2 MAX MAZ MBD2 MBNL1 MCEE MCF2 MCL1 MCM7 MCM8 ME2 MEA1 MED31 MED4 MED8 MEFV MEGF6 MEIOB MESP2 METTL3 METTL5 METTL8 MFAP1 MFF MFSD11 MGAT4B MGST3 MIDEAS MIF4GD MIGA2 MIPOL1 MISFA MKI67 MKRN2 MLEC MLF1 MLPH MMACHC MMADHC MMP15 MMP24OS MMP9 MMS22L MMUT MOAP1 MORC4 MORF4L2 MOV10L1 MRM3 MROH1 MROH2B MROH5 MRPL35 MRPL49 MRPS25 MSMP MSTN MTA3 MTCL1 MTERF4 MTHFS MTIF3 MTM1 MTMR12 MTR MTREX MUC12 MUC16 MUC17 MUC19 MUC2 MXD3 MXD4 MYBBP1A MYH15 MYL12A MYL12B MYL6 MYO10 MYO19 MYO7A MYOM1 MYORG MYRF MZB1 NAA20 NAA50 NADK NAGLU NANOS1 NANS NAPEPLD NAV2 NBEAL2 NCAPH2 NCF2 NCOA4 NCOA5 NDC80 NDN NDOR1 NDUFA1 NDUFA13 NDUFB10 NDUFS5 NECAB1 NECTIN1 NEIL2 NFE2 NFE2L1 NFIX NFKB1 NGDN NIBAN1 NIBAN2 NIPA2 NIT1 NKAP NKX3-1 NLRP3 NLRX1 NMD3 NNAT NOC2L NOL11 NOLC1 NOP56 NOS1AP NOS2 NOTCH1 NOTCH3 NPR3 NPTXR NR2E3 NRG3 NRP2 NSA2 NSUN5 NSUN7 NT5C2 NT5DC2 NTAN1 NTN5 NTRK2 NUCKS1 NUCLEOLIN NUDC NUDT11 NUMA1 NUP160 NUP210 NUPR1 NUTM1 NUTM2B NXF3 NXN OARD1 OAZ3 OBSCN OCIAD1 OGA OGFOD1 OGFOD2 OGG1 OLFM2 OLFML3 OPN5 ORC5 OSBPL3 OSBPL8 OST4 OTOG OTOGL P2RY1 PABIR3 PABPC1 PABPC4 PADI1 PADI4 PAK4 PAK6 PALS1 PANK4 PAPLN PAX6 PCARE PCBD1 PCBP1 PCCA PCDH1 PCDH7 PCGF3 PCID2 PCMTD2 PCNT PDCD4 PDCD6IP PDHB PDIA2 PDXDC1 PDZK1IP1 PEAK1 PEAR1 PEBP1 PEG3 PEX11A PEX14 PFN2 PGAP3 PGK1 PGM3 PHAX PHC3 PHEX PHF10 PHF11 PHLDB1 PHYHIPL PI4K2A PIGB PIGF PIK3C3 PIK3R5 PJA2 PKD1L1 PKD1L2 PKIA PKIB PKMYT1 PLA2G3 PLAA PLAGL1 PLB1 PLBD1 PLCB3 PLCG2 PLCH1 PLD5 PLEKHM2 PLG PLK4 PLOD2 PLPP5 PLPPR1 PLXNA1 PLXNA4 PNN PNP POLDIP2 POLQ POLR2C POLR3H POMGNT1 POMP POMT1 POMZP3 POTEC POTEF POTEG POTEH POU2F2 POU2F3 PPARD PPARGC1A PPARGC1B PPCS PPIB PPIL1 PPM1H PPP1CC PPP1R12B PPP1R16B PPP1R3B PPP1R8 PPP1R9A PPP2CA PPP2R1B PPP2R3C PPP2R5D PPP3CA PPP3CB PPP3R2 PRAC2 PRAG1 PRDM15 PRDM2 PRDM8 PRDX1 PRELP PREX2 PRICKLE1 PRKCG PRKCH PRKRA PRM2 PRR19 PRRT4 PRSS23 PSAT1 PSMA3 PSMA4 PSMB4 PSMB7 PSMC3IP PSMD2 PSMD8 PSME2 PSMG3 PTGER3 PTGES3 PTHLH PTK2 PTMS PTOV1 PTP4A2 PTPMT1 PTPRC PTPRD PTPRJ PTPRQ PTPRZ1 PTRHD1 PTS PUSL1 PYGM PYROXD1 RAB11A RAB11B RAB12 RAB41 RAB44 RAB5B RAB6A RAB7A RAB8B RABEP1 RACK1 RAD21 RAD21L1 RAF1 RAN RAP1B RAPGEF5 RARRES1 RASGEF1A RASGEF1C RASGRF2 RAVER1 RAVER2 RAX2 RBAK RBBP4 RBFA RBIS RBL2 RBM18 RBM39 RBPJL RCAN3 RCC1L RELL2 REM1 RFC5 RFK RFPL1 RFXANK RGS5 RHOA RHOC RIGI RILPL1 RIMS2 RIMS4 RIOX2 RLIM RMDN1 RMP64 RNASEH2B RNASEH2C RNF122 RNF130 RNF169 RNF17 RNF175 RNF185 RNF212B RNF220 RNF31 RNPEP RNPS1 RO60 ROBO2 ROS1 RP2 RPAIN RPAP1 RPE65 RPL10 RPL12 RPL13 RPL14 RPL15 RPL17 RPL19 RPL23 RPL24 RPL27 RPL29 RPL34 RPL35 RPL35A RPL37 RPL39 RPL4 RPL41 RPL5 RPL7A RPL7L1 RPLP0 RPLP2 RPS13 RPS14 RPS15A RPS17 RPS2 RPS20 RPS23 RPS28 RPS3A RPS4X RPS4Y1 RPS6 RPS6KA6 RPS6KL1 RPS7 RPS8 RRAGC RRP7A RSL24D1 RSPO1 RTF1 RTL8B RTL9 RUFY2 RUFY4 RYR1 RYR3 S100A1 SACK1G SAE1 SALL1 SAP18 SAR1B SARAF SBDS SBNO2 SCAND1 SCML4 SCN11A SCN2B SCN7A SCP2 SDCBP SDHD SDK1 SDK2 SDR39U1 SEC31A SEC31B SEC61A2 SECISBP2L SEMA4G SEMA6B SERF2 SERINC4 SERP1 SERPINE1 SERPINH1 SETD4 SEZ6L SF3A3 SF3B2 SGCA SGIP1 SH2D3C SH3BP4 SH3TC2 SHC1 SHLD2 SIPA1L2 SLC13A5 SLC15A4 SLC15A5 SLC16A10 SLC16A7 SLC17A6 SLC1A3 SLC20A2 SLC22A11 SLC22A5 SLC23A3 SLC24A4 SLC25A11 SLC25A22 SLC25A3 SLC25A34 SLC25A37 SLC25A5 SLC26A5 SLC28A2 SLC2A1 SLC2A12 SLC2A4 SLC2A6 SLC30A4 SLC35F1 SLC38A10 SLC38A12 SLC39A10 SLC39A13 SLC41A3 SLC4A11 SLC4A3 SLC4A8 SLC5A4 SLC5A8 SLC60A1 SLC6A6 SLC7A11 SLC7A6 SLC9A6 SLC9C2 SLCO1A2 SLPI SMAGP SMARCA4 SMARCA5 SMARCAL1 SMCO4 SMCR8 SMG9 SMIM15 SMIM7 SNAPC5 SNF8 SNRPD1 SNRPF SNRPG SNX10 SNX17 SNX22 SNX27 SOD1 SOD2 SORCS1 SORD SP1 SPAG7 SPATA21 SPATA31D1 SPATC1L SPATS2 SPCS1 SPDYE3 SPDYE6 SPG11 SPHKAP SPINT1 SPOUT1 SPTBN4 SPTBN5 SPTSSA SRD5A1 SRD5A3 SREBF1 SRL SRP9 SRR SRRM4 SRRT SRSF2 SRSF6 SRSF7 SRSF8 SRSF9 SSB SSBP4 SSU72 SSX2IP ST13 STAC STAG2 STAMBPL1 STARD8 STAT1 STAT3 STAU1 STEAP2 STK17A STK25 STMN4 STRAP STRBP STS SULF2 SULT2B1 SUMO1 SUPT3H SUPT4H1 SVBP SWSAP1 SYCE2 SYCP2L SYMPK SYNC SYNE3 SYNPO2L SYT9 SYTL3 TACC3 TADA3 TAF6L TAOK3 TBC1D15 TBC1D20 TBC1D25 TBC1D8B TBC1D9 TBCEL TBX2 TBX3 TBXT TCEA1 TCEAL9 TCF3 TCP1 TCP11 TCTA TECTA TEK TEKTIP1 TENT4A TERT TEX10 TEX15 TEX35 TFEB TFIP11 TGFBI TGFBR3 TGM4 TGOLN2 THBS2 THUMPD3 THYN1 TIGIT TIMM10 TIMM17A TIMM17B TIMM29 TM6SF1 TMA7 TMC5 TMED5 TMEM132B TMEM138 TMEM140 TMEM14B TMEM167B TMEM200B TMEM214 TMEM219 TMEM220 TMEM43 TMEM63A TMEM69 TMEM79 TMEM91 TMEM94 TMEM97 TMPRSS15 TMPRSS2 TMPRSS6 TNC TNFAIP1 TNFAIP2 TNFAIP3 TNFRSF19 TNFRSF1A TNK2 TNNI1 TOB1 TOM1 TOM1L1 TOMM7 TOPORS TP53INP1 TPCN2 TPI1 TPM3 TPP1 TRAF7 TRAFD1 TRAPPC14 TRAPPC4 TRDN TRH TRIM13 TRIM41 TRIM44 TRIM52 TRIM6 TRIOBP TRIP10 TRIP12 TRIQK TRMT10B TRMT112 TRPV1 TSC22D1 TSC22D3 TSEN54 TSKU TSPYL6 TSTD1 TTC13 TTC16 TTC8 TTI2 TTLL2 TTLL5 TTYH2 TUBA4A TUBA4B TUBB4B TUBGCP4 TULP2 TULP4 TVP23A TXLNB TXN2 TXNDC17 TXNL1 TYW3 UBAC1 UBALD2 UBB UBC UBE2E1 UBE2G2 UBE2J1 UBE2J2 UBE2K UBE2N UBE2Q2 UBL3 UBL5 UBN1 UBOX5 UBP1 UCHL5 UFSP2 UMODL1 UNC119B UPF1 UPRT UQCC3 UQCRFS1 UROS USH2A USP14 USP25 USP35 USP45 USP51 USP53 UTY UXT VAMP3 VAPB VAV3 VCF1 VIM VMA22 VPS25 VPS4A VPS51 VWA1 VWF WAC WAPL WASF1 WASL WDR1 WDR41 WDR5B WDR6 WDR72 WDR83OS WFDC10B WRAP53 WSB1 WSB2 XAGE3 XPO7 XRCC6 XYLT2 YBEY YPEL5 YWHAB YWHAQ YWHAZ YY1 YY1AP1 ZACN ZBED4 ZBTB1 ZBTB16 ZBTB20 ZBTB41 ZBTB44 ZBTB45 ZBTB49 ZC3H13 ZMAT1 ZMYM4 ZNF124 ZNF14 ZNF165 ZNF174 ZNF181 ZNF2 ZNF224 ZNF3 ZNF32 ZNF331 ZNF335 ZNF33B ZNF350 ZNF394 ZNF407 ZNF410 ZNF467 ZNF496 ZNF516 ZNF532 ZNF550 ZNF571 ZNF575 ZNF578 ZNF584 ZNF587 ZNF587B ZNF596 ZNF606 ZNF608 ZNF611 ZNF627 ZNF665 ZNF680 ZNF704 ZNF707 ZNF717 ZNF778 ZNF814 ZNF83 ZNF883 ZNHIT3 ZSCAN21 ZSCAN32 ZSWIM6
Column: aging-13-202971-s009.csv--Unnamed_1
Caption: lncRNA and mRNA partial correlation pairs were found for the top 20 DE lncRNAs (**Supplementary Table 9**)

Paper: PMC8202879 (part 1 of 3)
